Paper: PMC10311556
Gene lists read by software from the paper's tables and supplementary files (Rummagene). Names were converted to human gene symbols, whatever the organism studied; row order is not kept.

Column: fnut-10-1161310.nxml--Gene_name
Caption: intensity of 10 glycosylated sites in 10 proteins were significantly higher in mature milk (**Table 1**)  Significantly changed glycosylated sites and proteins between colostrum and mature milk (1.5 fold change, p < 0.05)TNFRSF11BNRP1ATRNHPSERPINC1SERPINA3TIMP1KNG1EGFPIGRIGHG2IGHMIGHA1IGHA2APOHFN1ORM1LTFFTH1VTNAPOBSHBGMPOPSAPCD55CLUIGF2RPIPACEGNSCD36GGT1PPIBTNCAZGP1CSN1S1HSPA13CCT3PPT1FUT6CTSCHSPG2DSC2APLP2LGALS3BPSPARCL1TMEM132AOLFM4MUC6CHRDL2MEGF8SULF2GOLM1PLBD2MUC16SMPDL3AMUC4ACE2SIL1MUC5BZNF652CPQFCGBP
Genes (59): SERPINC1, IGF2R, ATRN, OLFM4, HP, LTF, CLU, ZNF652, CHRDL2, TMEM132A, KNG1, SIL1, TNFRSF11B, APOH, GNS, GOLM1, ACE2, PPT1, APOB, TIMP1, PSAP, MEGF8, CD36, LGALS3BP, MPO, FUT6, EGF, CD55, CPQ, MUC4, PPIB, MUC6, FCGBP, ACE, CTSC, SPARCL1, TNC, SULF2, HSPA13, FN1, MUC5B, SERPINA3, NRP1, HSPG2, SHBG, GGT1, PLBD2, SMPDL3A, CSN1S1, MUC16, FTH1, AZGP1, ORM1, VTN, PIP, APLP2, CCT3, DSC2, PIGR

Column: fnut-10-1161310.pdf-4-Gene
Genes (17): FTH1, TNFRSF11B, TIMP1, EGF, NRP1, APOH, KNG1, FN1, SERPINC1, ATRN, APOB, SERPINA3, ORM1, LTF, HP, VTN, PIGR

Column: fnut-10-1161310.pdf-5-Gene_name
Genes (14): IGF2R, TNC, PSAP, CD36, SHBG, CLU, MPO, PPIB, ACE, AZGP1, PIP, GGT1, CD55, GNS

Column: fnut-10-1161310.pdf-6-Gene_name
Genes (21): OLFM4, TMEM132A, CTSC, FUT6, MEGF8, GOLM1, CHRDL2, AZGP1, SULF2, HSPA13, MUC16, LGALS3BP, CCT3, HSPG2, DSC2, MUC6, SPARCL1, CSN1S1, PLBD2, PPT1, APLP2

Column: fnut-10-1161310.pdf-7-Gene_name
Genes (8): SMPDL3A, CPQ, SIL1, MUC5B, ZNF652, ACE2, MUC4, FCGBP

Column: Table_1.XLSX-Sheet1-Unnamed_4
Caption: Compared to previously reported glycosylated sites, six new glycosylated sites were identified in lactotransferrin (**Supplementary Table S1**)  Click here for additional data file
Genes (391): THBS3, ORM2, NPC2, PPT1, PON1, APOD, ITIH2, PLXNB2, ANKLE2, KLK11, CD59, SEMA4A, HEATR4, CD14, LTBR, EFNA4, TM2D3, FUT2, PDGFC, ACE2, PLA2G15, PLBD2, SMPDL3B, MEGF8, SERPINA6, HPX, LAMP2, PCYOX1, GGT1, ECM1, MAN2B1, PTGDS, LAMC1, CLU, FN1, PLA2G3, CPD, CLCA4, DMD, WFDC2, RET, NTRK2, LRRC26, ENG, LAMP1, CCT3, NEU1, FUCA1, SPRING1, JCHAIN, TSPAN9, MPO, STAU1, TCN1, AMY2B, CSF2RA, HLA-DRA, VSIG10L, SLCO6A1, CILP, FBXL4, ICAM1, IL1R1, MRC1, C8A, PLOD1, CRIM1, BTN1A1, MUC16, ICAM2, IL7R, TFPI2, HLA-DRB1, ZP2, CLN5, DNER, MC4R, ST6GALNAC6, FUCA2, PLXNB3, SLC3A2, RCN1, VASN, CADM4, CDH13, LGALS3BP, ALCAM, C4BPB, ACP2, CFI, SMPDL3A, CANT1, GRN, BST2, FREM2, FTH1, PRSS22, CTSH, GLG1, SOSTDC1, FGB, SMC3, NAGLU, APOH, F2, ST14, DNAH1, SERPINA4, FAT2, BCAM, C7, DAG1, SIRPB1, PTPRF, SERPIND1, PLOD2, ICOSLG, CGA, NECTIN1, CD55, CPM, PROM1, FOLR1, CD33, FUT6, ATRN, MUC5B, SULF2, PCDHA4, GPLD1, OSMR, TNC, ZNF652, TNFRSF11A, TGFB3, CDCP1, HSPG2, CNDP1, ATP6AP1, SORT1, FCGBP, AFM, FAM3D, POLQ, MUC20, CEACAM1, PLAUR, PLOD3, PPIB, EFHB, SERPING1, SEMA3G, CHRDL2, CTSB, CA6, MAN1A1, CNTN3, FAM234A, EGF, IL6ST, TFRC, CPN2, TMEM25, SORL1, TLR2, C2, CTSD, PLTP, SERPINC1, GAA, LRG1, TACSTD2, CADM2, APLP2, PTPRK, GLB1, LFNG, QPCT, IGF2R, LPO, CD58, CSF1, HLA-DPB1, CREB3L1, C1RL, SUSD2, RNASE1, NRP1, C6, P3H1, CLIC1, ACE, AHSG, PLD3, ANPEP, OS9, CTBS, TNFRSF1A, NBAS, TMEM132A, IL19, PPIC, F5, LTF, AGA, RARRES1, NPTN, CES3, COL6A3, MINPP1, RFNG, F12, RYK, SERPINA5, TGFBR2, ITIH4, SLC44A2, FAT4, TIMP1, CSN1S1, PRCP, LUM, FMOD, KLK6, POSTN, PSG1, KLKB1, PSAP, STC1, FAM20A, MUC6, PODXL, WEE2, LAMB1, LGMN, TSPAN6, FGFR1, MFGE8, SHBG, PXDN, VTN, APOB, LMOD2, SEMA4B, A1BG, GCNT3, SRD5A3, ERAP2, BRWD1, COL6A1, HLA-B, GLB1L, CD163, SERPINI1, NOMO1, KLK5, SLC6A14, CCDC126, GNS, LRP2, MDGA2, BMP1, GGT5, CREG1, SIAE, C4BPA, OLFM4, CTSA, LYVE1, LAMA4, LALBA, SERPINA1, ADGRG2, ENTPD3, HP, DSC2, TGFBR3, TNFSF13, GBA1, ADGRG1, TNFRSF11B, COL5A2, CACNA2D1, GGH, ECM2, AFF1, CALU, ITIH3, SIL1, LAMA3, ADAM10, SELENOP, EPHB4, C9, PTGFRN, QSOX1, THSD7A, SPARCL1, CLSTN2, LPL, LYPD3, MUC4, CP, HYOU1, PIGR, CSN3, CD27, ATF6B, HLA-C, FSTL1, IGFBP3, TGOLN2, LOX, HSPA13, LRP10, GPNMB, ANGPTL4, CD109, AZGP1, MUC15, PIK3IP1, NBL1, ADGRG6, BSG, EFNA1, CD74, CTSC, PPRC1, OR2T34, PRKDC, ST3GAL1, SCG2, MST1, TXNDC16, C3, GNPTG, CD36, LYSET, TIE1, CD44, SERPINA3, CREB3L2, KNG1, EPHX4, TF, NPNT, PGLYRP2, MAN2B2, HSF2BP, LAMA1, NCR3LG1, CFHR2, ASAH1, DPEP1, CRISP3, ADAMDEC1, PLAT, ATF6, C4B, DSG2, HRG, RNASET2, HEXA, KIDINS220, SEMA3F, LCN2, SERPINA10, AGRN, APOM, SERPINA7, BTD, CPVL, PARP8, HLA-A, CPQ, PIP, INHBB, MGAM2, GALNS, CPA4, SCGB2A2, CADM1, B4GALT1, CFH, GLA, ORM1, GOLM1, DCBLD1, PROC, MBTPS1, GALNT1
